Paper: PMC9926071
Source: Rummagene, which extracts columns of genes from supplementary tables. Genes are given as human symbols even where the study used another organism, and not in the table's order.

Column: CTS-16-292-s001.docx-0-Gene
Caption: before December 31, 2020, were used to compile the medication list for inclusion (Table **S1**)  Tables S1–S3  Click here for additional data file
Genes (11): CYP2B6 CYP2C19 CYP2C9 CYP2D6 CYP3A5 DPYD G6PD NUDT15 SLCO1B1 TPMT UGT1A1

Column: CTS-16-292-s001.docx-1-Gene; CTS-16-292-s001.docx-2-Gene
Caption: before December 31, 2020, were used to compile the medication list for inclusion (Table **S1**)  Tables S1–S3  Click here for additional data file
Genes (13): CYP2B6 CYP2C19 CYP2C9 CYP2D6 CYP3A5 CYP4F2 DPYD G6PD NUDT15 SLCO1B1 TPMT UGT1A1 VKORC1
